Paper: PMC6234589
Gene lists read by software from the paper's tables and supplementary files (Rummagene). Names were converted to human gene symbols, whatever the organism studied; row order is not kept.

Column: 12885_2018_Article_4972.nxml--Principal_Component
Caption: of PCA, the variance explained by the first 9 PCs are summarized in Table **2**  PCA results on averaged vectorsPC1PC2PC3PC4PC5PC6PC7PC8PC9
Genes (3): PCSK5, PCSK7, PCSK9
